Paper: PMC12705504
Gene lists read by software from the paper's tables and supplementary files (Rummagene). Names were converted to human gene symbols, whatever the organism studied; row order is not kept.

Column: IJOG-2025-9520856.nxml-Table_3-Target_genes
Genes (13): KMT5A, JAK1, ERBB4, CYP2C9, SOX6, RASA1, RYR3, EGFR, BSG, VHL, COL1A2, SGSM3, CA9
